Paper: PMC9526298
Gene lists read by software from the paper's tables and supplementary files (Rummagene). Names were converted to human gene symbols, whatever the organism studied; row order is not kept.

Column: 12906_2022_3732_MOESM4_ESM.xlsx-Sheet1-Unnamed_1
Caption: from Genecards and GSE16561. We integrated the acquired targets and removed duplicate targets, leaving **4**  Additional file 4. Information of AIS and ICS II targets
Genes (360): FKBP1A, AMY2A, PDPK1, CBR1, SORD, ALOX5, PTGS1, SRC, CD1A, CTSB, TGFB3, HINT1, ANG, TGM3, GSK3B, BCHE, F11, CFB, KLK1, RAC2, EGFR, PAK6, PTGES, KIT, DHFR, PIK3CG, IDH1, MMP7, BMP2, BHMT, SDS, EPHB4, RAB11A, TNF, ARSA, ADH1B, MIF, KDR, PRKCG, FDPS, SEC14L2, CCR1, MMP9, HK1, PYGL, XDH, TYMP, ADAM17, B3GAT1, CTSG, SHMT1, MTAP, ACE, JAK3, IMPA1, TIMP1, JAK2, MAN1B1, ZAP70, NR1H2, ADORA1, BAX, ACADM, REG1A, NR3C1, DAPK1, BST1, RHOA, OPRK1, STAT1, CA2, HDAC8, BAD, AGXT, MAPKAPK2, CDK6, MT-CO2, AKT1, FGFR1, ABO, LGALS7B, CA12, SHBG, ESR2, RXRA, CBS, BACE1, FABP5, LGALS3, VCP, ELANE, LCK, ACHE, F7, MMP8, TTR, ACP1, CSNK1G2, CFD, MET, FABP4, TDP1, NUDT9, RARA, CHIT1, ADH1C, ALDH2, PNP, AKR1C3, CCNT1, PIM1, NR1I3, ME2, PRKCA, GC, NOTCH1, BCAT2, TRAPPC3, PTGER3, AMD1, PAH, ANXA5, LRWD1, NQO1, TTPA, MAOB, LCN2, AKR1C1, BIRC7, PRKCE, AR, FABP6, GCGR, GM2A, HNF4G, ADRA2C, PDK2, MAPK10, RNASE3, IMPDH2, KEAP1, PDE5A, VDR, CA4, ITK, ITGAL, PADI4, SULT2A1, PLA2G2A, BMP7, AMY1C, RELA, HSD17B11, TNNC1, DDX6, FHIT, REN, CCL5, UMPS, CTNNA1, DTYMK, DCK, PCK1, FNTA, MMP12, SERPINE1, PDE3B, ADRB2, SULT1E1, MME, NR1I2, IL1B, PGR, OTC, CES1, ESR1, RHEB, BCL2L1, THRA, LDHB, TYMS, ESRRG, PPARG, F2, TPI1, CTNNB1, CHEK1, THRB, IGF1, CDK2, GSTT2B, EPHX2, PNMT, CCNA2, AMY1B, AGTR1, MAPK14, CASP1, LGALS2, ISG20, WAS, PRB3, PDE4D, ABCB1, AIF1, PARP1, CPB1, CTSF, ARHGAP1, GCK, CDA, LGALS7, PRKCQ, RAF1, TPH1, RBP4, NOS2, LDHA, ACP3, NOX4, FAP, SIRT1, PRKCI, IGF1R, CYP19A1, CNR2, PGF, FABP3, PTGS2, GLO1, FGFR2, CASP7, HSD17B1, ADRA2A, BLVRB, PTPN1, DPP4, IL2, CHEK2, PNPO, GBA1, HNMT, CTSK, MMP3, TNK2, SYK, F10, ADK, PLA2G10, PRKCD, GNPDA1, PRKCB, PRKCH, ADH5, ADRA1D, SELP, PIK3CA, HPN, APOA2, LYZ, PRKCZ, PAPSS1, NCS1, KCNH2, CLDN5, ATG5, HSP90AB1, HSP90AA1, DHODH, KIF11, MDM2, KLKB1, YARS1, ERBB4, CASP3, MAPK8, ALDOA, TGFBR2, ATOX1, C1S, PPP5C, PRKG1, GSR, SULT2B1, NOS3, GSTA1, RTN4R, ALB, PRKACA, CDK5R1, HCK, GALE, MAPK1, ESRRA, KYAT1, UCK2, RNASE4, HMGCR, CYP2C9, AMY1A, CMA1, PTPN11, GPI, ABL1, ADRB1, CTSV, NR1H4, HEXB, HAGH, SMAD2, AZGP1, TLR4, FABP7, PSAP, CTSD, BCL2, SOD2, WEE1, HSD11B1, CTSS, PPARA, BAG1, AKR1C2, RORA, CRAT, TREM1, TGFBR1, XIAP, GCLM, TGFB2, NQO2, MTOR, SQSTM1, ST14, CA1, FCAR, PDE4B, STS, ERN1, MMP13, NR3C2, AKR1B1, PPARD, AHCY, NR1H3, HSPA8, GSTP1, CSNK2A1, CSK, PPIA, MTHFD1, PLAU, TGM2, GCLC, ADCYAP1R1, HDAC1, SERPINA1, C1R, PLK1, MMP2

Column: 12906_2022_Article_3732.nxml--Gene_symbol
Caption: the target is represented. The results showed that SRC, CTNNB1, HSP90AA1, MAPK1, RELA, ESR1, PI**3**  The specific information of the top 10 core targets from topological analysis of 246 targetsSRCCTNNB1HSP90AA1MAPK1RELAESR1PI3KCAAKT1EGFRRHOA
Genes (9): SRC, EGFR, MAPK1, RELA, CTNNB1, AKT1, HSP90AA1, RHOA, ESR1
